Source: Rummagene, which extracts columns of genes from supplementary tables. Genes are given as human symbols even where the study used another organism, and not in the table's order.

Genes (40): HDAC6, CLTRN, RPS6KL1, EHMT1, ADGRA3, AMACR, NLN, MYBPC1, GREB1L, RMND5B, MLH1, AIFM1, PINK1, ADAMTS12, RPTN, ATM, ARAF, SASH1, CNGA2, PRICKLE4, BOC, CLC, ADGRB3, TLN1, CACNA1F, FN1, DNAH11, SLC60A1, LOXL1, CHEK2, IDH3B, SLC5A2, CCDC14, AR, DCHS1, WDFY4, AFDN, ABCA7, UNK, GALNT16
Column: v1.xml-Table_3-Gene

Paper: PMC4359958
